Paper: PMC7452640
Gene lists read by software from the paper's tables and supplementary files (Rummagene). Names were converted to human gene symbols, whatever the organism studied; row order is not kept.

Column: main.nxml--MSS_tumours
Caption: frameshift mutations inherent to MSI accounted for almost half (46%) of the relevant mutations (**Table 1**)  Most frequently mutated homologous recombination-related in primary CRCsGeneMSH3ATRBRCA2G2E3TOP3AREV3LSMARCA2BLMTOP2BSHPRHATMTP53BP1
Genes (12): POLK, BRCA2, DNMT3A, MSH3, MUS81, REV3L, SMARCA2, FAAP20, PTEN, SLX4, ATM, DNASE1L2

Column: main.nxml--Unnamed_3
Genes (12): ATM, MSH3, ATR, G2E3, TOP2B, SHPRH, TOP3A, SMARCA2, REV3L, BRCA2, TP53BP1, BLM

Column: mmc1.docx-2-GeneName
Genes (108): DNASE1L2, SMARCAL1, G2E3, PNKP, SHPRH, CHEK1, XRCC6, FAAP24, MCM3, FAAP20, MDC1, MUS81, PALB2, BRIP1, STK36, BLM, RBBP8, POLK, LIG3, RRM2B, RECQL4, PSMC3IP, FANCI, XRCC2, RAD51C, GTF2H3, FANCE, MSH3, FEN1, TIMELESS, ATAD5, PTEN, TOP2B, RAD51B, RAD52, GEN1, SPO11, FANCM, POLB, POLH, SLX1A, ESCO1, ORC5, RAD54B, RNF168, CDK5, BRCA1, FANCD2, ATM, FANCC, MAD2L2, XAB2, SLX4, ERCC4, MCM6, CDK7, RRM1, XRCC3, NAMPT, HUS1, NAP1L1, CDK12, POLM, EME2, XRCC4, ESCO2, TOPBP1, IPMK, PLK3, HELLS, UNG, DDB1, SMARCA2, EME1, UBE2N, ERCC8, WRN, TOP3A, ORC1, FANCF, RAD50, MNAT1, RAD51D, TP53BP1, FANCA, DMC1, DNMT3A, RAD54L, REV3L, LIG4, ATR, POLQ, NBN, RPA1, MRE11, RAD23B, FANCL, MCM2, CHEK2, DUT, ERCC1, PARP1, BRCA2, BAP1, FANCG, MND1, MAPK12, RAD51

Column: mmc1.docx-2-Ensembl_gene_ID
Genes (114): MAPK12, XRCC4, CDK7, RAD54B, SHPRH, ESCO2, REV3L, FANCA, FAAP24, BLM, HELLS, RAD51, MCM3, TOPBP1, EME2, XRCC3, ERCC4, SMARCA2, NBN, FANCC, BRIP1, FANCE, BAP1, GEN1, WRN, ATAD5, CDK12, MRE11, ORC1, FANCD2, FANCI, HUS1, FANCM, GTF2H3, BRCA2, UBE2N, MPLKIP, MAD2L2, PSMC3IP, RBBP8, SPO11, DNASE1L2, POLK, ESCO1, RAD51B, RPA1, TOP3A, DMC1, MDC1, RRM1, DNMT3A, CHEK1, RAD23B, UBE2A, POLB, ERCC1, XRCC2, ERCC8, RAD51D, MSH3, G2E3, PNKP, PTEN, ATM, PLK3, MNAT1, FAAP20, DUT, FANCF, TP53BP1, RRM2B, UNG, DDB1, POLQ, MUS81, NAP1L1, NAMPT, XAB2, ORC5, RAD51C, STK36, EME1, XRCC6, BRCA1, ATR, MCM2, CHEK2, FEN1, POLM, MCM6, PALB2, RECQL4, LIG4, SLX1B, UBA1, FANCG, TEX11, RNF168, PARP1, IPMK, SLX4, POLH, FANCB, LIG3, SMARCAL1, SEM1, CDK5, FANCL, TIMELESS, RAD50, MND1, RAD52, FCHO2, RAD54L

Column: mmc1.docx-2-Gene_Name_2
Genes (19): FAAP20, BRCA2, PALB2, FAAP24, POLK, ERCC4, SLX1B, SEM1, RAD51C, SLX1A, EME1, PARP1, MPLKIP, FANCG, REV3L, UBE2A, BRIP1, MAD2L2, FANCI

Column: mmc1.docx-8-Gene
Genes (58): POLM, G2E3, BLM, TOP3A, MUS81, BRIP1, TP53BP1, BRCA2, SLX4, RECQL4, RRM2B, RBBP8, TOP2B, RAD50, FANCM, WRN, ATM, SMARCA5, GADD45A, HELLS, CDK12, BAP1, MCM6, DDB1, PTEN, REV3L, MAD2L2, SHPRH, ATR, MDC1, PNKP, INO80D, FANCA, NAMPT, POLQ, USP1, FANCF, POLH, XAB2, MCM3, LIG3, MCM2, MSH3, FANCI, POLD3, SMC3, XRCC3, DUT, POLK, GEN1, RAD23B, FANCD2, SMARCA2, BRCA1, ATAD5, KAT5, RAD54L, NAP1L1
